Gene lists read by software from the paper's tables and supplementary files (Rummagene). Names were converted to human gene symbols, whatever the organism studied; row order is not kept.

Genes (10): SHANK2 FMR1 MECP2 NRXN1 OCRL DISC1 KCTD13 NLGN4X CHD8 SHANK3
Column: v1.xml-Table_1-Variant_Gene

Paper: PMC8011956
